Paper: PMC8905648 (part 2 of 2)
Source: Rummagene, which extracts columns of genes from supplementary tables. Genes are given as human symbols even where the study used another organism, and not in the table's order.

Column: Table_5.xlsx-HC_AS_SM-NK6-gene
Caption: . We further analyzed the differentially expressed genes (DEGs) in these cell subsets ( **Table S5**)  Click here for additional data file
Genes (207): ATP5IF1, NDUFB1, PLP2, CZIB, GSK3B, CCT6A, VPS13C, TOR2A, IFIT3, CNOT4, XRN1, ARIH2, CDKAL1, LRP10, UBE2Q2, DDIT4, MVP, NKAPD1, RAB3GAP2, ZFP36L2, GATAD2B, TLN1, TMC8, U2SURP, MIER1, YY1AP1, RPL26, CDK5RAP1, ENPP4, MT-ATP8, CHURC1, NT5C, SDF4, RRP1B, HLA-DRB5, CENATAC, GLS, EPC2, APOBEC3G, DAD1, TM9SF2, RPS21, FSAF1, PRP4K, TYMP, PSMA6, MGAT1, PRR14, PYHIN1, LAGE3, CANX, STK17A, KIAA1143, LAMP1, ZBED6, TRIM44, CHD6, SRSF3, CERT1, DMAC2L, NBPF10, SLC44A2, BCLAF1, RPS29, ICAM3, NT5DC1, ATRAID, PRPF39, SKIC3, UTY, SMARCE1, KLRC3, H4C3, RPS4Y1, ARHGAP12, PLEKHF1, PLEKHM1, SPG7, SRP54, CDADC1, MIGA1, HLA-DRA, AUH, SUPT4H1, ENY2, UBE3B, DCUN1D5, ATG3, KLRG1, EIF5B, ECHS1, GDAP2, RPS20, BRD4, CD320, RPAP3, RNF38, ARHGAP10, ZC3H15, HBA1, DUSP1, NBPF1, HLA-DQB1, CHST12, DSTN, ARPC1B, PTGES3, FCHSD1, ANAPC15, ANGEL2, SMC3, C6orf62, BIRC6, RCSD1, CPQ, SH2D2A, DHX40, WHAMM, GLIPR1, CD74, RPS2, MT-ND6, PTPN1, CHORDC1, NCK1, NUBP2, SNAP23, RPL36A, PPIL4, MRPL9, IST1, EIF6, SDHD, TRAF2, RBM12, POLE4, PGGT1B, EIF1AX, MRPL37, CCNT2, CD244, RAD23B, EIF3J, HBA2, YWHAE, UBE2V1, RGS14, SRBD1, METAP1, MICU1, CAPN2, FBXO9, CRADD, GINM1, ERICH1, ARHGAP45, SNAP29, CDK9, RPL23, DDX59, PRKACB, SPART, CHCHD5, COX10, TAX1BP1, NMI, GFUS, PA2G4, H2AZ1, MRPL4, LPCAT1, NCOR2, JARID2, GOLGA7, OCIAD1, NAMPT, LSM14A, ITCH, USP15, ERGIC2, EIF3M, KLRD1, TANK, FBXO34, ALOX5AP, DUSP2, NOP53, NME4, SSBP3, RPL23A, RPL22, RPL37A, FNBP4, RALBP1, IFI16, RPS17, TSC22D4, TNIP1, PTGDS, YTHDC1, WIPI1, CERCAM, RTF2, ZNF480, PSMD13, AP1B1, MT1X

Column: Table_5.xlsx-HC_AS_MD_SD_SDR-24-8-gene
Caption: . We further analyzed the differentially expressed genes (DEGs) in these cell subsets ( **Table S5**)  Click here for additional data file
Genes (34): PCSK1N, AHNAK, DUSP1, RPS20, KLF6, JUNB, JUN, PIM1, RPS2, ID2, RPL26, BTG1, ZFP36L2, RPS10, UTY, EEF2, RPL36A, IER2, H1-4, TSC22D3, RPL37A, FOS, CD8B, MT-ATP8, RPS4Y1, RPL22, CD8A, H4C3, RPL23A, CTSW, RPS29, STAT1, H1-10, TNFAIP3

Column: Table_5.xlsx-HC_AS_MD_SD_SDR-24-12-gene
Caption: . We further analyzed the differentially expressed genes (DEGs) in these cell subsets ( **Table S5**)  Click here for additional data file
Genes (524): ARID5A, YTHDF3, MINK1, CYB5R3, TMEM176A, ZDHHC1, ARFRP1, ULK2, MAF1, IFI44L, TENT4B, RPL26, MOB3A, CPNE1, RPL29, APOL6, RP2, CPSF7, PPP4R3B, ROCK1, NBDY, STK17B, ZNF791, VAMP5, FOS, RWDD4, TRIB1, FBXL12, PCBP2, MICOS10, SMG7, PID1, MAN2A2, FAM91A1, NBPF10, WBP2, PPIB, HDAC6, PLSCR1, USP14, CORO1B, YTHDF2, ID1, TMEM14B, BCL2L11, TATDN1, C16orf54, MCTP1, PNP, MBNL1, PAGR1, CCL3L1, PPP1R15A, EEF1A1, SETX, MIS18BP1, S100A8, TIMP2, RAB5C, WHR1, EZR, ABHD3, SELENOS, PRMT2, TXNIP, CCDC112, PFDN6, ENSA, MICU2, TSPO, ZNFX1, ACO1, ATP6V0E1, PRPF3, MT-ND4L, PDPR, PRRC2C, SIGLEC1, HELZ2, SAFB2, MID1IP1, BCL2A1, SENP6, MCPH1, RSBN1, UBE2D1, ZNF804A, ABHD5, TBC1D22A, KIAA1958, CES1, VPS53, CHD6, SREK1, RANBP1, THBS1, OGA, EIF4E3, PCM1, CYRIA, ZFP36L2, POFUT2, HNRNPU, SRM, SETD2, CCL4L2, UBE2L6, RAB11A, HLA-DPA1, NPIPB4, LGALS1, HERPUD1, SMARCC2, SLC38A12, GADD45B, IDI1, LY6E, AP1G1, RNPEPL1, POLE3, DNAAF2, ALG3, PIKFYVE, IRAK3, HEXIM1, PPP1R10, ASGR2, ZNF687, GBP5, PPP1R2, HSF1, CA5B, DDIT4, CCL3, ZNF3, PLAC8, DAZAP2, ZNF384, FOSB, ADGRE2, CEBPD, FBRS, MED13L, STK10, MX2, CELF2, CTSD, CANX, ZCCHC2, WDR74, PHF1, DGLUCY, MYADM, RASSF1, SLC25A25, OSCAR, GTF2I, NAPA, SCAP, ZC3HAV1, TTC3, USP5, ARID4A, BRIX1, FOXN2, GNG2, CALHM6, MYO5A, ARHGAP15, RPS4Y1, SLC7A7, RELB, AHNAK, CCL4, YBX3, STAC3, SELL, PAN2, TMF1, NCBP2AS2, PLXDC2, PABIR2, TOR1AIP2, FGR, CSNK1G3, TBC1D8, ADAR, LILRA6, FAM135A, CDC14A, ALDH1A1, TAMALIN, CHML, TBC1D23, ATP11B, PSMD12, DIP2B, TRIM26, GPR155, MT1X, CRY2, DPEP2, RABAC1, IRF8, CYTH2, IDH3B, HNRNPDL, NUP54, PSMB1, MOB2, RPS4X, SIRPB1, CDC50A, PCSK7, INTS6, ITGA4, NLRP1, SPCS2, KIF5B, BTBD19, CCNK, TCIRG1, SH2B3, HNRNPA1, TMEM205, DMTF1, IFNGR2, OASL, INTS11, REC8, TNFAIP3, MYO9B, UBB, ASL, RPL23A, MT1E, PCF11, ARHGAP25, SARAF, RSBN1L, ZMAT5, ICE2, ARL4A, CXCL8, CTNNB1, FBXO3, SLC25A5, ARGLU1, DUSP6, KLF4, CHD4, PSMD14, TMEM150B, RPSA, RUNX3, AP1S2, ZCWPW2, RNASEK, CSPP1, LY86, CREBZF, PIM2, RPL5, NFKBIA, CCNH, CYBA, NDUFA13, LILRA1, RAB3GAP2, GCA, HLA-DQA1, ARHGAP26, EIF2AK3, ACTR10, OTUD1, LSP1, RLIM, ECHDC3, HP, UTRN, SEC31A, NLRP3, AKNA, HLA-DPB1, GBP1, TIPARP, GNAS, CEP85L, PDE7B, FAM133B, FOLR3, TPPP3, PCIF1, PRLR, SNN, DHX9, EIF5, COP1, LGALS2, POM121, ZBTB7B, HLA-DRA, POLR2J3, DDHD1, FGD2, BLOC1S1, JUN, HLA-C, ZNF493, TET2, HLA-DQB1, SUMF1, RETN, ABTB1, PPP4R3A, HLA-DRB5, TSPAN4, HBEGF, MPHOSPH10, RPS6KA4, SLC16A3, ANKHD1, CMTM6, STAT3, PPBP, PLEKHO2, GLUL, ARB2A, SRSF5, CENPC, PTBP1, TAGLN2, RBM39, CLU, CD52, IRF7, RAB11FIP4, ANXA1, CREBBP, LIPA, LTB, TOP1, HLA-B, JAK2, ISG15, PRDX6, SELENOT, ITGB2, AKIRIN2, H3-3B, DDX17, PLBD1, CCDC14, TUBA1A, BCLAF1, EHMT1, SMCHD1, MCL1, EMC2, ANKRD12, EP400, KMT2E, XAF1, NICOL1, MIOS, CAPN2, FUNDC2, DSTN, SIAH1, ADGRE5, PLA2G7, SLC2A3, USF1, PRP4K, RHOA, PDE4DIP, NUDC, RAB14, GBP4, LRRFIP2, TAF15, HSPA5, SPSB3, NKG7, PREX1, SPAG7, STRAP, KLF16, CSF3R, ARL4C, ARRDC4, KMT5A, PRDM2, RGS2, DUS3L, OGDH, HMGB2, IL10RA, WDR1, JARID2, TET3, ATG2B, SF1, ZNF646, CD74, TMEM33, MGRN1, FAM8A1, BLTP3A, NINJ1, MNDA, SRSF4, BOD1L1, IFI6, MBOAT7, ZC3H18, PGGT1B, CXCR4, RIOK3, NUDT3, TMEM176B, PNISR, CDK11A, AP2A1, TXLNA, RPL17, RPS26, PHACTR1, NAA25, HLA-DQA2, NR4A2, PIM3, ARHGEF40, RAC1, PELI1, IDS, BNIP3L, C3orf38, SNRNP70, PTCH2, UTY, VAMP2, PRKD2, DCTN1, CDC37, RAB20, GSAP, ZFHX3, TP53INP1, CRIP1, ZSWIM6, NFKBIZ, TLR5, BTG2, PML, PSME2, FUBP3, HBS1L, PUM1, VSTM1, GRHPR, SRSF2, TMEM91, LPCAT3, H1-10, RPL4, PTRH1, TMEM14C, WDR43, STX11, COL6A3, PPM1D, IER2, WDFY2, POLR2L, U2SURP, GALNT2, PLIN3, RAB24, HERC5, MARCKS, CNOT10, JMJD1C, RAB11FIP1, C2orf69, PRRC2B, TMEM11, GLUD1, KANSL2, RBBP4, DMXL1, RNF114, CD44, REEP4, COX14, ZXDC, TMX4, CKLF, LAP3, ING1, MT2A, MRPL14, PGAM1, TFEB, TRA2B, UBXN7, SON, ATP2B1, ZNF503, NAA16, XRCC1, DEF8, TOB1, IPMK, CCDC137, ARHGEF1, PPARGC1B, NECAP2, CXCL2, RFX2, JUNB, BRAP, PYCARD, RSRP1

Column: Table_5.xlsx-HC_AS_MD_SD_SDR-24-18-gene
Caption: . We further analyzed the differentially expressed genes (DEGs) in these cell subsets ( **Table S5**)  Click here for additional data file
Genes (601): INPP5B, AMMECR1, TMEM256, FOXJ2, NUP133, HLA-DPA1, SLC38A1, PIEZO1, CENPU, CENPB, ZMYM4, TAF1, SLC3A2, IWS1, ABLIM1, MIF, CARD16, TSEN54, CRNKL1, FBXW2, PRIMPOL, BOD1L1, STIL, CDC42SE1, PPP1R11, ISG20, CCDC69, CD79B, RABL6, RPL26, AASDHPPT, ELAVL1, PRKD2, HSD17B7, RAB11A, TIMM29, RHOH, QRICH1, UBE2Q2, TMEM11, DDX11, DDX51, DUSP1, RPS17, FOXK1, ODC1, B4GALT1, CDK11B, ELOVL5, NIBAN1, CDC25B, STIP1, MFSD8, TLN1, PCNT, BCAS2, MACF1, BICD2, WSB2, GTF3C1, TRMT61B, ZBTB20, BCL11B, MRPL17, ESF1, HNRNPUL1, DCLRE1C, SKIC3, MYO1F, TCF19, LYST, PFDN1, SCAMP1, SCMH1, ADSS2, HINT2, BRD9, DDX3Y, EIF2S2, OXLD1, COPB2, EFCAB14, COX19, H2AC8, METTL4, LRRC8A, SLMAP, SYTL1, BARD1, ALKBH7, ATXN7L3B, SLC25A13, CES2, SYNE1, F2R, CHAF1A, PDXDC1, AMPD2, NOM1, ITGB1, USP1, OASL, PSME3IP1, UBE2K, RSPRY1, PLRG1, GLG1, URI1, ZNF75A, DYRK2, IDH1, ABI3, SH2D3C, TRIR, EXOC4, INPP5D, ETF1, PPIH, ELF1, COIL, BICD1, NUP155, EXOSC4, APIP, MGST2, SEC24A, TXNIP, EPS15L1, MON2, RPS29, SMARCA4, STK4, PALLD, PRKD3, THOC2, ZNF430, SPATA20, MBNL2, CISD2, CHRAC1, STRADA, OSER1, DAPK3, MRPS25, RANBP10, ESS2, TNF, NEMF, STAT4, ZNF138, TSPAN32, CCDC66, H2BC11, VTA1, DTL, NUCKS1, STK11, PPP2R5A, SCFD2, PRPF38A, SPATS2L, AP2B1, OSBPL11, SAFB, TAF10, RANGRF, DDIT4, GAK, SPC25, NSD3, SRRM1, OAS1, LMNA, EIF4E, H2AC21, KTN1, SLC25A10, RESF1, MLEC, DEDD2, MAP4K2, ARHGAP30, PLAC8, ZCCHC8, RTKN2, TAF3, CUL4A, ARHGEF6, SH3PXD2A, FKBP4, TMEM39B, DNAJB14, TTC14, MED1, MT-CO1, CAMK4, HECTD4, ETS1, KLHDC4, PCMTD1, H2BC3, ATG2A, CD58, USP39, BAZ2B, TMC8, TCP11L2, BTN3A2, RHBDF2, RPL36A, TUBA4A, ZNF830, RAD54L, HIVEP3, AVL9, POP5, ZNF148, WDR13, DPP7, CDC6, MED13, TXLNG, ZNF324, EIF3M, ARRDC2, PRKACB, LYRM7, ENOX2, MYD88, PKD1, GNAI3, BOLA2B, ATF6, GOLGA2, DNAJB12, RP9, RGS19, SUGT1, PNPLA6, RAD50, RPS10, DNA2, TOPBP1, TLK1, IPCEF1, HLA-DQA1, LMF2, ELOA, PTBP2, ZCCHC2, SMIM12, ZNF266, UBE2S, TMEM43, PPM1A, MSH6, PCNP, ZNF638, HLA-DQA2, NPRL2, PPM1G, EPSTI1, DDB2, SRFBP1, POLR2A, RTF1, TMEM94, SHCBP1, TXNDC9, TTC4, GCC2, FTSJ1, CCDC25, ABCF1, TM2D3, HLA-DRB5, CTBP1, ECI2, SLC25A32, SERINC5, ALAD, FSAF1, MAP3K5, RPS20, H2AC11, NT5C, SMIM10L1, KDSR, SIPA1, MINDY2, AGO1, TAF11, CDC16, RPL23A, ATP2B1, PARP10, RPS27, PCM1, TOB2, CEP152, MT-ATP8, PDCD6IP, MTLN, ANKRD44, GFER, ATP5ME, CDV3, POFUT4, SETD2, GYG1, BAZ1A, TOR1A, MADD, TRIM52, PELP1, PPP1R9B, OTUD7B, SMG1, MAN1A2, ICE1, LUC7L, BTAF1, CHD1, RBM14, PPIG, ROCK1, NDRG3, SLC39A4, ZMIZ1, UFM1, DCAF8, SRRM2, GTPBP1, IFI16, PUS7L, HSD17B8, ITGA6, MAF, STK24, VAMP8, ZNF592, FBXO43, NCOA1, CCDC77, IDH3B, C12orf75, PRKCB, RPS4Y1, NUDT3, CC2D1B, FBXL5, MRFAP1, BUB1, RBM23, IFITM1, RBM6, RALGAPB, EIF4G3, DNAJC21, PEA15, CEP295, PPM1M, E4F1, GSKIP, TMED4, GPRIN3, TFDP2, ANKIB1, HSPA5, COG5, PSIP1, ZNF791, CDCA8, XAF1, GMPR2, WAS, EFR3A, USP47, SSBP3, SRPRA, MOB3A, MAD2L2, TANK, PHF11, IMPDH2, AKAP9, ACADSB, GIMAP6, FNBP1, VPS11, RSRC1, IPO7, TRAM1, AATF, GORASP2, NCOA3, DTNB, NUDCD2, LCK, ZFX, B3GNT2, DCAF11, GABPB2, CEMIP2, AFF4, CAD, CRTC3, MTA2, CCNL1, SMG6, SIN3A, NRBP1, NCAPD2, PRR5, BDP1, SYNE2, METAP2, TUBA1B, WDR11, GZMB, ATAD2, GCFC2, RBM33, NUFIP2, JUNB, IMMT, MBP, GNB5, PRR11, MRPS5, CHERP, THEM4, DCAF15, PIK3AP1, ARMCX3, DNAJB1, HLA-DRA, CDC42EP3, GNLY, KAT2B, PLAAT4, NDUFA13, ABHD15, H1-2, ANKRD12, CCL4L2, BPTF, COX11, MPHOSPH9, KIF15, HAUS5, GFM1, PQBP1, UBA1, ABHD12, YTHDC2, PHKG2, VPS13C, SMARCA5, UBR2, ANKRD11, WASF2, SORL1, ITCH, PSPC1, H2AC16, PSMD7, PIGK, SGO2, ZNF644, ZNF317, NHERF1, GMPS, MDM4, MAN2A1, DYNC1LI2, AQP3, SUN2, CD74, ZNF384, GNL3L, IFI27L2, H1-4, ITGB7, TSC2, HPS4, MX1, BTN3A1, APEX2, TOR2A, MAPRE2, ATXN1, AHDC1, UBALD2, CALHM2, RPA2, CD8A, MED13L, SSU72, PET100, FAAP20, SCO1, GPR107, GNPTG, CAPG, RPL13A, PAQR4, DBF4, OSTM1, THYN1, ARPP19, CHD4, EMC7, CIDEB, SIN3B, INCENP, CCDC152, NCOR2, PAXX, DNAJA3, LIME1, CRACR2A, CAPN2, ANKRD17, CYBA, ZNF33A, PRP4K, CIAO3, NFX1, PARP15, EIF2AK4, ATP11C, KPNA3, SEPTIN6, BCKDHB, STT3A, NIPSNAP1, SEL1L3, ANKRD36C, COX10, AKR1A1, ANTKMT, TMEM230, TAX1BP1, CDK12, SEC31A, FKBP8, PYHIN1, SH3KBP1, CLU, CLK4, PAK2, DDX24, CREB1, FGD3, STUB1, CCDC18, CABLES2, DDX6, NBPF10, ARFGEF1, MT-ND4, BAZ2A, TUT4, PPP6R3, XYLB, CFDP1, TBC1D2B, OGT, BLOC1S1, RPL21, SHQ1, ATRIP, GK5, CTNNBL1, HTT, BCCIP, DDX23, DNAJC3, ARID1B, VEZF1, ERAP2, WDR5, UGCG, FAM133B, CLIP1, SLC12A7, SPSB3, SEPTIN7, RHOT1, POP7, IL6ST, PCLAF, ETFDH, PJA2, SMAP1, UBE2G2, VPS16, ABHD3, CENPF, CREBZF

Column: Table_5.xlsx-HC_AS_MD_SD_SDR-24-19-gene
Caption: . We further analyzed the differentially expressed genes (DEGs) in these cell subsets ( **Table S5**)  Click here for additional data file
Genes (497): TMED4, PRKAR2A, BCLAF1, HCFC1R1, GTF3C1, DDX50, GPR107, ZC3H15, RPL17, ATP6V0A1, BLOC1S1, SMCHD1, CLIC4, RABGGTA, FGL2, C5AR1, CRACR2B, TBC1D2, IFITM2, CCL3L1, ANAPC16, RGL4, MOB4, RHOT2, SLMAP, CCAR2, GLUL, UBA2, MT1X, TMEM70, CCL4, SPATA6, PCNA, RUNX3, LGALS2, NAGK, AMMECR1L, PNO1, GNA13, HSPB1, SERPING1, TSC22D3, RUSF1, HLA-DPB1, SARAF, MT-ND3, IFI35, RB1, TCF7L2, GRN, TENT2, GAK, CD83, OLFM1, RBM4, RPL36A, CDKN1C, TLE4, LITAF, LY86, KLF3, CCDC59, ABCB7, JAK1, CLEC4F, NRBF2, HLA-DQB1, UBXN11, REL, YTHDF2, TCF12, VMO1, CACUL1, STXBP3, TOR3A, PSME2, QSER1, SAMSN1, CEPT1, PTGES2, DUSP2, SNX24, LILRA6, ABCA1, PIK3CG, C1QB, MT-CO1, CXCR4, MT-CO2, IFITM3, SPHK1, AMD1, RETN, IFIT2, MMUT, IRF7, TMEM14C, RBM39, SMARCE1, SESN1, CCL3, NBEAL1, UBP1, GABARAPL1, PHACTR1, ARL8B, MEF2D, IER2, MEFV, CD44, TANK, CXCL8, STX11, R3HCC1L, PACSIN2, CNOT6L, ITM2B, IFITM1, SP110, SIRT6, SSBP2, CSNK1A1, FRMD8, CTSH, IFI6, PIM3, CXCL2, HSD17B12, HLA-DMB, CARD9, DAPK1, SRSF5, ZNF394, ZFAND5, PPFIBP2, RPL26, PDPK1, MIDN, SYF2, UBC, RPS29, PPM1N, TTYH2, SYNJ1, BCL10, FPR1, JAML, RPRD1B, LSP1, IFI44L, MOGS, RPS26, MYLIP, FAS, MARCO, MTMR14, GIMAP4, RGS2, GPS2, B4GALT4, GRAMD1A, BACH1, CBFA2T3, SRSF10, MNDA, MS4A4A, SLC24A4, EGR1, UNC119, SIPA1L1, RAB3GAP2, ADAM10, PDRG1, ATP2B1, NUP155, SH3BGRL, NINJ1, ARHGAP31, CARD16, LUC7L2, TMEM176B, EREG, PTPRC, SQSTM1, CELF2, COQ10B, NR3C1, BLVRB, ICAM1, MT2A, PPM1F, ZNF333, MBP, ZNF92, SLC11A1, SLC20A1, TBK1, NR4A2, RAP1B, FOSB, RNF19A, PMAIP1, SOCS3, RAVER1, GDI1, CCT5, IGSF6, MGAT1, METTL14, DNAJB9, CORO1C, IFI30, TMCC1, DNAJA3, CKB, FOLR3, SECTM1, CST3, C12orf57, CTC1, LY6E, TUT7, ABHD12, MICAL1, MT-ATP8, MS4A6A, FGGY, COA5, RBM23, CYTH1, HLA-DRB1, ALDH9A1, SETDB2, HLA-DMA, MIER3, SNX9, TMEM176A, S100A9, STYXL1, NMRAL1, SOD2, OSCAR, GGA2, TRIM38, SLC10A3, TESC, HLA-DPA1, EPSTI1, RASGEF1B, FCN1, VPS39, IFI27, GCH1, WDR33, TOR4A, GPATCH8, H1-4, MRFAP1L1, TNFSF13B, TNFSF10, C5orf24, DYM, ITGAX, MARCKS, DIPK2A, PTGES, GPX1, HPS3, ZNF264, IRS2, CSGALNACT2, TDP1, ASB8, C1QA, RNASE6, PSPH, STAT6, GDAP2, PFDN6, FGD4, ZMYM2, DONSON, RAP2C, SLC2A6, NRROS, HEXIM1, PAPSS2, UBE2J1, KANSL1, ATG14, BCAT1, PELI1, SNRPA1, VCAN, LARP4B, BBC3, RNF114, AAGAB, HIF1A, LYN, DDIT3, IL1B, SF1, BCL6, LILRB1, TXNRD1, MX1, PPP1R2, ADK, NEDD9, PLEK, MT-CO3, GADD45B, CD74, CHMP4B, CHSY1, GUSB, PEBP1, HLA-DQA2, TRIM25, MAP3K8, YTHDF3, PPP1R15A, PATL2, ZNF484, MKRN1, FARP2, BLVRA, IPPK, RHOB, WDFY2, LYST, USO1, DDX6, RSRP1, SDCBP, SNX18, BTAF1, S100A8, PPIH, APOBEC3A, CD63, LILRB4, ACP5, JUN, RAP1GAP2, HES4, RNF19B, DDX5, NUP85, ATP6V0B, JMJD1C, TMC6, SMURF1, SNX5, STXBP2, FBXO11, XAF1, SYTL1, CYTIP, SOD1, CTNNB1, PTGIR, SWAP70, MGLL, IFRD1, PPDPF, DDX39A, MTSS1, HNRNPA2B1, CPVL, IER5, RNF168, BATF3, RBM28, HCST, SOAT1, TMT1A, CNN2, NKG7, NUDT2, KIN, SCRN1, GLA, DNAJB6, EXOC2, HLA-DRB5, RAPGEF1, EAF1, PIK3C2A, POLR2M, TIMP1, MPP1, RGS12, ARHGAP25, APOBR, TATDN1, SRGAP2, ZNF703, MPZL1, RPS16, COX19, RILPL2, ISG15, ZBTB16, MT-ND6, HLA-DRA, EHD1, PGM1, LAP3, GAB2, MBOAT1, DCAF5, BRF1, GNG2, CYBA, ZNF506, LRPPRC, TXN, LIPA, GIMAP7, ZNF335, SLC25A36, UBE4B, PTBP3, PRR7, AVPI1, CAMKMT, RASSF5, FCGR1A, FERMT3, HERPUD1, POLR3F, RNF138, NFATC3, METTL2B, TMEM260, TXNIP, CD14, PLAC8, ADM, G0S2, CYP2R1, CD164, EP400, GON4L, MAFB, CLEC7A, AHNAK, TOM1, MED4, FBXO38, TYW1B, RPS27, ZBTB7A, PTP4A2, NFKB2, PLSCR1, BTK, HERPUD2, LPL, FUS, ODC1, TGIF1, SNRNP200, AHR, ROMO1, BRWD1, UBE2L6, DRAM1, IFNGR2, PIK3R1, FOS, ARPC5, JUNB, BCL2A1, CTSL, HMOX1, RNPEP, HDIP1, NDUFB11, CHD2, SYT17, RHOF, SKIL, LYZ, MROH6, NCF1, VAMP5, HSP90B1, CLEC2B, MAP2K3, NAP1L1, ASAH1, DPF2, TNFAIP2, CEACAM3
